Source: Rummagene, which extracts columns of genes from supplementary tables. Genes are given as human symbols even where the study used another organism, and not in the table's order.

Genes (6): NRAS, RUNX1, KRAS, ASXL1, BCOR, KIT
Column: CRH-2026-8965147.nxml-TABLE_2-Gene

Paper: PMC12856509
